Gene lists read by software from the paper's tables and supplementary files (Rummagene). Names were converted to human gene symbols, whatever the organism studied; row order is not kept.

Genes (8): MAPK14 MRPS27 GAPDH TRIM24 TP53 MFN1 MRPL3 MRPS18B
Column: 41388_2025_3432_MOESM5_ESM.docx-0-Gene

Paper: PMC12277176
